Paper: PMC11035875
Gene lists read by software from the paper's tables and supplementary files (Rummagene). Names were converted to human gene symbols, whatever the organism studied; row order is not kept.

Column: fendo-15-1327800.nxml-Table_1-Gene_Name
Genes (42): A2M, AKAP12, ANGPT1, ASRGL1, ATP6AP1, BASP1, CALM2, CCT7, CCT8, CNTN3, CRISP2, CSTB, DPEP3, GAS6, HS6ST1, HSP90AA1, HSP90AB1, HSPA2, HSPA4, HSPA4L, LDHC, MUC6, NAP1L1, NUDC, NUDT4, OVCH2, PA2G4, PATE3, PGK2, PLA1A, PRCP, PRSS22, RUVBL1, SEMG2, SERPINA5, SPR, TAGLN2, TGOLN2, TIMP3, TSN, TTR, UCHL3

Column: fendo-15-1327800.nxml-Table_2-Gene_Name
Genes (12): A2M, ARHGDIA, CCT2, DPEP3, HSP90AA1, HSPA2, HSPA4, LDHC, MGAM, PSMA2, PTGDS, TIMP3

Column: Table_3.xlsx-Supplementary_Table_3-Unnamed_1
Genes (872): A1BG, A2M, A4GALT, AARS1, ABCF1, ABHD14B, ACAT2, ACE, ACE2, ACLY, ACO1, ACP3, ACR, ACTB, ACTN1, ACTN4, ACTR1A, ACTR3, ADAM10, ADAM7, ADAM9, ADAMTS1, ADAMTSL1, ADGRG1, ADGRG2, ADH5, ADIRF, ADSS2, AFM, AGL, AGR2, AGRN, AGT, AHCY, AHNAK, AHSA1, AHSG, AKAP12, AKR1A1, AKR1B1, AKR7A2, ALAD, ALCAM, ALDH1A1, ALDH1A3, ALDH7A1, ALDH9A1, ALDOA, ALDOC, ALOX15B, AMBP, ANG, ANGPT1, ANO7, ANOS1, ANPEP, ANXA1, ANXA11, ANXA3, ANXA4, ANXA5, ANXA7, AOC1, AOX1, AP2A2, APCS, APEH, APLP2, APOA1, APOA4, APOD, APOE, APOH, APP, APPL2, ARF1, ARF4, ARHGDIA, ARPC2, ARSA, ASAH1, ASRGL1, ASS1, ATIC, ATP6AP1, ATP6AP2, ATP6V0A1, ATP6V1A, ATP6V1B2, ATP8A1, ATP9A, ATRN, AZGP1, AZU1, B4GALT1, B4GALT4, B4GAT1, BACE2, BAIAP2, BANF1, BASP1, BCAM, BCAN, BGN, BKGD, BLVRB, BPIFB2, BPNT1, BSPH1, BTD, C1GALT1C1, C1QTNF1, C1R, C1RL, C1orf56, C4B, C9, CA2, CA4, CAB39, CAB39L, CACNA2D1, CADM4, CALM2, CALML5, CALR, CALU, CAMP, CAND1, CANT1, CAP1, CAPG, CAPN1, CAPN2, CAPNS1, CAPZA1, CAPZA2, CAPZB, CAT, CBR1, CCT2, CCT3, CCT4, CCT5, CCT6A, CCT7, CCT8, CD109, CD14, CD177, CD38, CD44, CD55, CD59, CD81, CD82, CD9, CD99, CDC42, CDH1, CEACAM1, CEL, CES5A, CFB, CFHR1, CFI, CFL1, CHGB, CHID1, CHL1, CHMP4B, CHODL, CHST11, CIB1, CKB, CLEC3B, CLIC1, CLN5, CLSTN1, CLSTN3, CLTC, CLU, CMBL, CMPK1, CNDP2, CNP, CNTN3, CNTNAP2, COL12A1, COL18A1, COL6A1, COL6A2, COLEC12, COMP, COMT, COPB1, COPB2, COPS4, CORO1A, CORO1B, CPAMD8, CPD, CPE, CPM, CPNE3, CPPED1, CPQ, CPVL, CPZ, CREG1, CRIM1, CRISP1, CRISP2, CRISP3, CRISPLD1, CRTAC1, CRTAP, CRYM, CRYZ, CST3, CST4, CST6, CSTB, CTBS, CTSA, CTSC, CTSD, CTSF, CTSH, CTSL, CTSO, CTSS, CTSZ, CUTA, CYB561, CYFIP1, DAG1, DBI, DCBLD2, DCXR, DDAH1, DDB1, DDR1, DDT, DEFB129, DENR, DNAJB9, DNAJC3, DNASE1, DNPEP, DNPH1, DOP1B, DPEP3, DPP3, DPP4, DPP7, DSC2, DSTN, DYNC1H1, DYNC1I2, DYNLL2, ECM1, EDDM3A, EDDM3B, EDIL3, EEF1A1, EEF1G, EEF2, EFEMP1, EFEMP2, EFHD2, EFNA1, EHD4, EIF2S3, EIF4A1, EIF4A2, EIF4G1, EIF5A, ELANE, ELOB, ELSPBP1, EML2, ENO1, ENPP3, ENPP5, EPHA5, EPHX2, ERAP1, ERLEC1, ESD, EZR, F11R, F2, FABP5, FAM177A1, FAM3B, FAM3C, FAM3D, FASN, FBLN1, FBLN2, FBP1, FCGBP, FGA, FGB, FGG, FH, FKBP4, FLNB, FMOD, FNTA, FOLH1, FSTL1, FUCA1, FUCA2, FUT3, G6PD, GAA, GALM, GALNS, GALNT12, GALNT2, GALNT6, GALNT7, GANAB, GAPDH, GAS1, GAS6, GBA1, GDI1, GDI2, GFPT1, GFRA2, GGCT, GGT1, GLA, GLB1, GLG1, GLIPR2, GLO1, GLOD4, GLRX, GMPPA, GMPPB, GMPR, GMPR2, GNAI2, GNAI3, GNAS, GNB1, GNB2, GNMT, GNPDA1, GNPTG, GNS, GOLM1, GOLM2, GOT1, GP2, GPC1, GPC4, GPD1L, GPI, GPRC5C, GPX3, GSN, GSR, GSS, GSTM1, GSTM3, GSTO1, GSTP1, GSTT1, H4C1, H6PD, HARS1, HDDC2, HDLBP, HEBP1, HEBP2, HEXA, HEXB, HGD, HINT1, HLA-A, HPRT1, HPX, HRG, HS6ST1, HSP90AA1, HSP90AB1, HSP90B1, HSPA13, HSPA1B, HSPA2, HSPA4, HSPA4L, HSPA5, HSPB1, HSPG2, HTRA1, HYOU1, IDH1, IDS, IDUA, IFI30, IGF2R, IGFBP2, IGFBP4, IGFBP5, IGFBP7, IL33R, IL6ST, IMPA1, IPO5, IQGAP1, ITFG1, ITIH1, ITIH4, ITM2B, JCHAIN, JUP, KCP, KIF5B, KIF5C, KLC1, KLC4, KLK11, KLK3, KNG1, KPNB1, KPRP, KRT18, LAMA5, LAMB2, LAMC1, LAMP1, LAMP2, LAP3, LCN1, LCN2, LCP1, LDHB, LDHC, LDLR, LEFTY1, LGALS3BP, LIFR, LIPA, LIPG, LIPI, LMAN1, LMAN2, LNPEP, LRG1, LRRFIP1, LSAMP, LTA4H, LTBP1, LTBP3, LTF, LUM, LYPD3, LYPLA1, LYZ, MAMDC2, MAN2A1, MAN2B1, MAN2B2, MANBA, MANSC1, MAPK1, MARCKS, MAT2A, MATN4, MCFD2, MDK, ME1, MEGF8, METRN, MFAP4, MFGE8, MGAM, MGAT1, MIF, MINPP1, MLEC, MLPH, MME, MMP2, MMP9, MPI, MPO, MSLN, MSMB, MTAP, MUC15, MUC5B, MXRA5, MYH9, MYL6, MYO1C, MYOF, NAGA, NAGLU, NAMPT, NANS, NAP1L1, NAP1L4, NAPA, NARS1, NAXE, NCKAP1, NDRG1, NECTIN2, NEFH, NEO1, NEU1, NHLRC2, NIBAN1, NIBAN2, NID1, NIF3L1, NIT2, NME1-NME2, NME3, NOMO1, NPC2, NPEPPS, NPNT, NPTX2, NRP1, NT5C2, NTN4, NTNG2, NUCB1, NUCB2, NUDC, NUDT4, NUDT5, NUDT9, NUTF2, OAF, OLFM4, ORM1, ORM2, OS9, OTUB1, OVCH2, P3H4, P4HB, PA2G4, PABPC1, PACSIN2, PAEP, PAFAH1B2, PAICS, PALS1, PAM, PARK7, PATE1, PATE2, PATE3, PCBP1, PCMT1, PDCD6IP, PDGFA, PDIA4, PDIA6, PDXK, PEBP1, PEBP4, PEPD, PFKL, PFN2, PGAM1, PGC, PGD, PGK1, PGK2, PGLS, PGLYRP2, PGM1, PGM2, PGM3, PGRMC1, PHGDH, PI15, PIGR, PIP, PKM, PLA1A, PLA2G7, PLAT, PLBD1, PLBD2, PLG, PLOD1, PLOD2, PLOD3, PLPP1, PLS3, PLTP, PLXNB2, PNP, PODXL, PODXL2, PPA1, PPIA, PPIB, PPP1CB, PPP1R7, PPP2CA, PPP2R1A, PPP3R1, PRCP, PRDX1, PRDX2, PRDX4, PRDX5, PRDX6, PRKACA, PRKAR2A, PRKAR2B, PRKCSH, PROM2, PROS1, PRPS2, PRSS22, PRSS8, PSAT1, PSCA, PSMA1, PSMA2, PSMA3, PSMA4, PSMA5, PSMA6, PSMA7, PSMB1, PSMB2, PSMB3, PSMB4, PSMB5, PSMB7, PSMC5, PSMD1, PSMD13, PSMD2, PSME1, PSME2, PTGDS, PTGR1, PTN, PTPA, PTPRD, PTPRF, PTPRJ, PTPRS, PURA, PXDN, PYGB, PYGL, QDPR, QPCT, QSOX1, RAB11B, RAB14, RAB18, RAB1B, RAB21, RAB27A, RAB27B, RAB2A, RAB3A, RAB3B, RAB3D, RAB5C, RAB6A, RAB7A, RAC1, RACK1, RAD23B, RALB, RAN, RAP1A, RAP1B, RARRES1, RASEF, RCN1, RCN2, REG3G, RHOA, RNASE1, RNASE4, RNASET2, RNH1, RNPEP, RPL12, RPL22, RPLP2, RPS2, RPS27A, RPSA, RRBP1, RUVBL1, S100A11, S100A8, S100A9, SBSPON, SCGB1A1, SCIN, SCPEP1, SCRN1, SDCBP, SDF4, SEC14L2, SELENBP1, SELENOP, SEMA3B, SEMA3C, SEMA3F, SEMA7A, SEMG1, SEMG2, SERPINA3, SERPINA7, SERPINB3, SERPINB6, SERPINC1, SERPINF1, SERPINF2, SERPING1, SERPINI1, SEZ6L2, SFN, SH3BGRL, SI, SIAE, SIL1, SLC26A3, SLC3A2, SLC44A4, SLIT2, SLPI, SMIM22, SMOC2, SMPD1, SMPDL3A, SMPDL3B, SMS, SOD1, SOD3, SORD, SORL1, SORT1, SPARC, SPARCL1, SPCS3, SPINK2, SPINT1, SPINT2, SPINT3, SPOCK1, SPOCK3, SPON2, SPR, SPTAN1, SRPRA, ST13, ST6GAL1, STARD10, STAT3, STEAP2, STEAP4, STIP1, STXBP2, SULT2B1, SUMF2, SYT7, SYTL1, SYTL4, TACSTD2, TAGLN2, TALDO1, TARS1, TBCA, TC2N, TCN2, TCP1, TCTN3, TENM2, TEX101, TGFB1, TGM2, TGM4, TGOLN2, THBS2, THBS4, THSD4, TIMP1, TIMP2, TIMP3, TINAGL1, TKFC, TKT, TKTL1, TLN1, TMED4, TMEFF2, TMPRSS2, TNFRSF14, TNFRSF19, TNFSF10, TOLLIP, TOM1, TOM1L2, TPD52, TPI1, TPP1, TPST2, TPT1, TSG101, TSN, TSPAN1, TSPAN6, TTLL12, TTN, TTR, TUBA1A, TUBA1B, TUBA1C, TUBB4B, TWF1, TWSG1, TXN, TXNDC16, TXNDC17, TXNDC5, TXNL1, UBA1, UBE2K, UBE2L3, UBE2N, UBQLN1, UCHL3, UGDH, UGGT1, UGP2, USP14, USP5, VAT1, VCL, VCP, VPS28, VPS35, VPS37B, VPS37C, VSTM2L, VTN, VWA1, WARS1, WDR1, WFDC2, XPNPEP1, XPO1, YWHAB, YWHAE, YWHAG, YWHAQ, YWHAZ, ZG16B
